Source: Rummagene, which extracts columns of genes from supplementary tables. Genes are given as human symbols even where the study used another organism, and not in the table's order.

Genes (25): SMARCA4 BRDT BRPF3 CECR2 KAT2A BRD8 SP140L COX8A TAF1 BPTF ST6GALNAC4 PBRM1 BRD1 SP110 TAF1L BAZ2A SP140 BRD9 KAT2B BRD3 ATAD2B BRD4 BRD7 KMT2A BAZ2B
Column: 12015_2025_Article_11029.nxml-Table_1-BrD_Family

Paper: PMC12858617
